Gene lists read by software from the paper's tables and supplementary files (Rummagene). Names were converted to human gene symbols, whatever the organism studied; row order is not kept.

Genes (251): KPNA4, ITGAV, SPPL2A, SLC71A2, RAB9A, IDE, P4HA1, LARP7, C1GALT1, PICALM, OCIAD1, RAB18, STEEP1, C4orf33, SYNCRIP, TRIP12, MMGT1, DICER1, MED13L, LYPLA1, CREB1, NUP58, UBE2W, SH3GLB1, STXBP3, RIC1, TRAPPC13, TBCEL, STX7, LRP12, LAPTM4A, PDCL3, TMA7, STX12, ATP6V1D, HAT1, PMP22, ZBTB26, SLC26A2, PPP4R3B, SLC17A5, OLA1, GALNT3, GK, ATG4A, OPA1, PYROXD1, MRPL47, DENND6A, TFB2M, FAR1, TMEM167B, DPM1, HYCC1, H4C9, WASHC4, C9orf72, CD164, DYNC2LI1, POMP, ZNF100, TXNRD1, HINT3, RPS6KB1, IMPACT, RIOK3, ZNF487, TXNDC16, SLC35B3, HSP90B1, NAA50, NXT2, CLIP4, SERINC1, VBP1, NUDT4, AGO4, USP15, ATP1B3, UFM1, TOP1, TRAPPC8, TMPO, CUL5, CCDC28A, RAB1A, BLTP3B, MOB1B, LAMTOR3, AGPS, GGH, GET1, PJA2, AQR, TM9SF3, SHLD2, ZNF25, CCPG1, PUS7L, MYSM1, SNX14, GNAQ, GNG2, RNF13, HAUS2, MIGA1, HPS5, MTMR10, MCU, VRK2, FAM8A1, LSM5, ALG6, BPNT2, SCAMP1, HCFC2, SPCS3, OSGIN2, GPD2, LACTB, AGTPBP1, PCNP, HS2ST1, RGS10, BLOC1S6, VPS50, CNOT6, ADAM10, TMX3, MTX2, MAPK1, IFT25, HYCC2, RCHY1, SH3BGRL, SNRPG, GFM1, CYB5R4, SETD7, VPS26A, SEL1L, NDUFA5, DNAJC10, KIAA0232, TMED5, PRCP, CIRSR, ZFP91, CHRAC1, GLRX3, UGGT1, RRM2B, SNX2, CCNC, SLC39A9, RDX, SPATA7, SLFN11, HNRNPH2, FCHO2, PIGX, MAGT1, PTBP3, GMFB, APH1B, CALM2, TPK1, CUL2, RPS6KC1, ADSS2, GUF1, RAB5A, CCDC43, WDFY1, SPOPL, HIPK3, DUSP3, C8orf76, DESI2, BACH1, CAAP1, HMGN3, MAP3K1, CERS6, EVI2A, RMDN2, FAM3C, CAPZA2, UBE4A, USP14, SNX30, TEC, CLIC4, BORA, FOXN2, TANK, PRKAR1A, POLK, LHFPL2, STK26, ACSL3, SDCBP, ABCD3, LSM3, MTMR6, PPIG, IFNGR1, ITPRID2, MTM1, AHCYL2, SPAST, TIMM10B, GALNT7, VPS54, POLB, ZNF24, RWDD4, RHEB, DYNLT1, FERRY3, NAP1L1, BNIP3L, CTSO, CLCN5, SCLT1, TMEM50B, MED31, BLZF1, ARPP19, SPTLC1, ATP6V1C1, CLTC, GALC, TXNDC17, EIF5B, UQCRB, ITFG1, CNEP1R1, HMGCR, DPY19L3, DOCK11, CPD, COPS2, PIK3CB, RP2, GRK3, NRAS, EFR3A, CAPZA1, TMED7, CMTM6
Column: Table_6.xlsx-purple-Unnamed_1
Caption: Click here for additional data file

Genes (253): CREB1, DUSP3, BLTP3B, UBE4A, FAR1, OCIAD1, HIPK3, PPP4R3B, NAP1L1, PUS7L, ZNF487, MAPK1, CMTM6, HAT1, HYCC1, TANK, GFM1, TMEM167B, COPS2, ADSS2, HSP90B1, IFNGR1, SPPL2A, ACSL3, RWDD4, CHRAC1, EVI2A, ITPRID2, CAPZA1, HMGCR, SHLD2, ATP6V1D, RPS6KC1, GRK3, LSM3, PJA2, TOP1, GET1, PMP22, HS2ST1, RPS6KB1, NDUFA5, HYCC2, GALNT3, MT-ATP8, TMED5, RIC1, HNRNPH2, OPA1, EFR3A, LAPTM4A, CAAP1, KIAA0232, USP14, ZNF24, PCNP, LYPLA1, CPD, CUL2, CLCN5, ALG6, SEL1L, TMX3, MCU, TMPO, FERRY3, SYNCRIP, ZFP91, PPIG, RP2, POMP, ZBTB26, GGH, ZNF100, CCDC28A, BORA, SERINC1, TPK1, VPS26A, CYB5R4, FAM8A1, AGTPBP1, TXNDC17, SPOPL, LAMTOR3, WDFY1, WASHC4, C9orf72, TIMM10B, ATP1B3, SNRPG, TRIP12, GNG2, DOCK11, CUL5, CLTC, DPY19L3, DYNC2LI1, TMA7, GALNT7, CIRSR, CCPG1, GNAQ, PYROXD1, CAPZA2, SLC39A9, RNF13, UQCRB, BLOC1S6, DICER1, DESI2, CCNC, CERS6, BPNT2, RDX, STX12, GALC, LSM5, SLFN11, AHCYL2, FOXN2, ITGAV, PRCP, NUP58, CLIC4, NXT2, NRAS, TRAPPC13, TM9SF3, DPM1, SNX30, RRM2B, SCLT1, GPD2, ADAM10, USP15, SLC71A2, POLB, SETD7, UBE2W, BACH1, RAB5A, HPS5, IDE, PIK3CB, HAUS2, CNOT6, POLK, RAB9A, CNEP1R1, PRKAR1A, TBCEL, RHEB, RMDN2, MTX2, MTMR6, LHFPL2, C1GALT1, TXNDC16, FAM3C, PICALM, VPS54, RCHY1, MYSM1, IMPACT, TEC, MMGT1, FCHO2, SLC35B3, CLIP4, HINT3, PIGX, ABCD3, ITFG1, RIOK3, CD164, GMFB, IFT25, GK, MRPL47, MTM1, SCAMP1, SPCS3, RAB1A, MAGT1, TMEM50B, P4HA1, LACTB, SPAST, AGO4, KPNA4, MED31, TXNRD1, OSGIN2, MIGA1, SDCBP, APH1B, VRK2, AGPS, H4C9, UFM1, STXBP3, SLC17A5, ZNF25, CALM2, ATG4A, SLC26A2, C8orf76, ATP6V1C1, AQR, STX7, GLRX3, HMGN3, EIF5B, MOB1B, C4orf33, OLA1, SH3BGRL, STK26, RGS10, NUDT4, PTBP3, TFB2M, SPTLC1, CCDC43, TRAPPC8, PDCL3, LRP12, ARPP19, SPATA7, CTSO, SNX2, HCFC2, BLZF1, SH3GLB1, MED13L, MAP3K1, GUF1, TMED7, DENND6A, LARP7, DNAJC10, UGGT1, RAB18, MTMR10, SNX14, BNIP3L, VPS50, NAA50, TBC1D7, DYNLT1, STEEP1, VBP1
Column: Table_6.xlsx-purple-Unnamed_2
Caption: Click here for additional data file

Genes (265): CDR2, ICE1, ZNF461, ZNFX1, CWF19L2, NUCB2, TUBD1, NOAZFP, CASP3, IL6ST, RINT1, PIK3R4, IPO11, RLIG1, NARS2, ZNF275, ZNF33A, AP4E1, ZNF367, NUP35, TSLIG2, AKAP7, SUV39H2, MSH6, GPR174, FBXO38, PPWD1, TARDBP, ZNF397, BRWD1, TYW5, ZMYM6, CEP57, TPP2, TMEM41B, INTS6L, ZBED5, ZXDB, IFT80, PAN3, FNBP1L, PLEKHA8, ZNF518A, C2CD5, TTC8, ARFGEF1, SLC38A1, NUP205, DCUN1D4, CHM, CEP192, RPRD1B, FRYL, APC, RPS6KA5, CLCN3, FBXO28, TMEM18, MPHOSPH9, SP4, CLASP2, PPP2R2A, INTS2, NEK1, TGFBR2, HOOK1, HSPBAP1, ITK, ERCC6, LSM11, KHNYN, FAM184A, PPP2R1B, TMEM263, ARID2, WDR20, PREPL, DIS3, EDEM3, PDCL, TTC21B, PUS10, MOSMO, MKLN1, ZBTB41, NUP54, RRN3, PPP1R3B, PRKACB, LEPROTL1, FAM168B, SIKE1, SLAMF1, UTP15, ZNF37A, TRMT13, SINHCAF, WDR35, TGS1, DIP2B, NRBF2, NAA30, TUT4, KDM5B, ANKRD49, ATP7A, PPP1CB, HSF2, DHX40, CEP44, NAA16, EME1, ZNF670, TBL1XR1, WDR36, ZNF780A, FBXO3, BIRC2, STX17, ALKBH1, SLC30A7, TRIM13, PRKAB2, FBXO11, RAB21, ZNF439, OTUD6B, WRN, SYNJ1, LNPEP, HEATR1, PRPF38A, MGA, GPR65, FBXL4, MED28, ZNF525, TMEM168, PCNX4, BBS4, ZNF540, BCLAF3, ADNP, DOCK10, SLC30A4, ZNF830, ABCD2, SMG1, UMAD1, TMEM245, KIFBP, ZNF426, CD96, CPLANE1, TBC1D23, MFAP1, MFSD8, ITGA6, FBXL3, METTL15, SEC24A, LZTFL1, BDP1, ZNF440, BTRC, CRYBG1, CCNT2, ZNF681, ATL2, SENP7, SNRK, SLC5A3, OGA, NPAT, CDC37L1, PPM1B, TEX10, PEX3, ZEB1, WDHD1, TCAF2, CLK4, TPD52, DHX36, RBM26, ZNF182, MPP7, ZNF292, ZRANB2, KIAA0586, ATF7IP2, MRPL50, THAP6, PDP2, DNAH6, ZNF354C, MIER3, NKRF, LUC7L3, MON2, CD28, RFXAP, SEPSECS, ZNF200, CNOT4, ESCO1, LATS1, CREBZF, ASXL2, ZNF776, UBR3, CAND1, DPP4, ANKRD46, USP24, HERC1, ZNF442, PPM1D, XPO4, ZBTB11, ZNF224, PRDM10, POLR3B, TC2N, ZNF3, DOP1A, MLLT3, TBC1D32, CUL3, PPP1R10, ABI2, ZNF569, RIF1, ANKHD1, USP45, SCAI, PIKFYVE, ZNF701, TTC14, TUBE1, LMBRD2, PIK3C2A, LYSMD3, ZNF441, SCAF8, N4BP2, LPIN1, ZNF532, GIGYF2, CARF, SMAD4, DUSP11, TMTC3, KRIT1, LRRC40, RNGTT, GOPC, ZNF507, G2E3, SLC35F5, PSMD12, CCNG2, ZNF841, CCND2, TSLIG3A
Column: Table_6.xlsx-red-Unnamed_1; Table_6.xlsx-red-Unnamed_2
Caption: Click here for additional data file

Genes (476): TFAP4, PCBP1, GPR68, TIMM29, KIAA2013, MTHFSD, YIPF2, DPM2, TIPE2, TRIM21, PHC2, PHAX, POLR2H, CCDC51, NIBAN2, CBFA2T3, ABHD11, LSM2, TMEM115, RHBDF2, PUS1, CINP, ARL2, DLGAP4, BLOC1S4, F2RL2, PHB2, STAT2, RBM15B, HPS6, LMAN2L, RPUSD2, PITPNM1, MALSU1, MAEA, KRI1, DBP, HMOX2, ZNF174, ARHGAP27, SAYSD1, NDUFV3, TTLL11, B3GALT4, TMEM69, ARHGEF2, PANK4, SLC66A1, TRIM8, GMPPA, PAQR4, COA4, PHETA2, TMEM186, SHMT2, CPT2, CEP89, TRAFD1, TIGD5, STT3A, TMT1A, CXXC5, CPSF7, RP9, PCGF1, INTS5, SGF29, ISCA2, TMEM250, MED22, RGS19, HIRA, SWSAP1, RNF181, ABI3, PRMT2IP, C19orf25, TIRAP, CHRNB1, ANTKMT, UTP3, SCAND1, TMEM150A, MYL5, MAP1S, GPANK1, NUCB1, ZNF16, IKBKB, CC2D2A, MTLN, KCNK6, DOK2, AARS1, DHRS7B, SLC27A4, ZNF408, ELOVL1, BATF2, PYM1, NRROS, CIMAP1B, FBXW9, APEX2, TP53, SHFL, TAPBPL, TTLL12, ZSCAN21, WDR81, PIGM, TACO1, NAGS, IFI35, DCAF7, NHLRC1, DUSP7, BYSL, CIAO3, XKR8, CEBPA, FBXW5, ATG16L2, EEPD1, TMEM187, PRICKLE3, YIF1B, PIGBOS1, CDPF1, NICOL1, TSHZ3, POLR2I, CPTP, RPUSD3, MRPS17, DMAC2, DAPK3, SH3BP2, ZNF213, MXD3, SIGLEC9, TCIRG1, SDF2L1, SIRT6, LASP1, TXNIP, TYK2, FARSA, TRAPPC12, RUNDC1, CDK5RAP3, MRPS23, GEMIN6, TAOK2, DOLK, PRUNE1, RRS1, NAGLU, STX10, RTCB, MRPL36, AGAP3, PFDN6, TMEM101, ZC3H7B, PUS3, ALDH1B1, POP7, ZMYND19, TFEB, KCTD21, ZBTB7B, GIMAP4, DPF2, ZNF787, SURF6, CHST14, TNFRSF1A, NUP62, KLHDC7B, SLC61A1, CD180, RIPK3, NCKIPSD, MRPS12, CCDC126, MED8, STK36, EIF4ENIF1, HGH1, TMEM106A, TBC1D2, PAGR1, ZNF775, MKKS, H1-4, ZBTB45, ZNF333, DDX28, MRFAP1L2, MRPS18B, MEA1, MON1A, MRPL40, RNF25, TMEM60, PLEKHO1, RITA1, MBOAT7, TRIM27, EFNB1, RPP25, ALKBH4, NAA38, MINDY1, RRAGA, PHETA1, C19orf47, SEPHS2, PDLIM2, UBOX5, GHRL, ACAD9, GIMAP1, BBC3, LPAR6, PPARA, ANP32A, PPP1R18, PPP1R3D, DCTPP1, OGFR, ZW10, C11orf68, AGPAT1, MRTO4, YIPF3, ING1, TIMM22, ARHGAP9, FBXL15, TOR1A, ZBTB22, ZNF449, ZNF34, UNC13D, IFFO1, CLK2, HDDC3, MRPL15, PTGDR2, NLRX1, ARHGAP30, KEAP1, RPS6KA1, ANKRD13D, RPUSD1, RPL26L1, SHISA5, INAFM2, GID4, NME6, ZNF366, GPKOW, TMEM102, LMO4, PPP1R26, DNAJC14, UBIAD1, ZNF384, RUVBL2, FLAD1, ASPHD2, CTDSP1, FHIP1B, TWF2, RNF8, NDUFAF1, NDUFA8, STING1, RNF26, ASCL2, USP19, METTL13, TMEM223, REPIN1, METTL3, UTP14A, HDHD3, LSM10, CPNE1, BORCS6, TELO2, IMP3, MIEF1, TMEM216, CRTC1, ZNF837, MRPL17, COASY, LGALS9, CTU1, CYBC1, DCP1B, WDR18, ZNF524, BRAT1, TRMT10B, RASSF7, CYREN, B3GNT8, SIGLEC16, LRRC25, GSPT2, LRRC45, ARHGAP1, RRP36, UBL4A, ZNHIT2, DGLUCY, PTPN6, DAXX, XRCC1, TMEM11, NUDT22, CPSF1, LAIR1, LRFN1, GNB1L, C11orf24, GMIP, ARMC7, FERMT3, MRPL20, PLEKHF1, S1PR4, CX3CR1, ARF3, ARMC6, KCNE3, PPP4C, C1orf216, SLC35C1, SLC27A3, COA3, RPS6KA4, SPRYD3, ZNF319, EIF6, MRPL58, SUV39H1, CTDP1, COQ5, ZNF581, SLC25A35, FANCE, QNG1, SDHAF1, TONSL, PEX11B, THAP11, ZNF425, EEF2KMT, ZSCAN5A, TMEM141, CXCR2, SNAI3, RAB33A, PSMD4, SMG8, SH2D3C, ATRIP, PRKCD, MYCL, DOK1, ORAI3, DPAGT1, MRTFA, MRPS34, NIT1, MCM3, CISD3, ARL16, IRF2, NFE2, ACOX3, NCDN, SLC29A3, SNAPC2, HHEX, NLRC4, VIPAS39, JAGN1, THAP8, CBR1, AP5B1, TMEM203, FRS3, NAIF1, MROH1, COG8, MPLKIP, NFIA, NCKAP5L, CALHM2, CYTH4, NCBP2AS2, NAA40, SLC39A3, ING4, TMEM150B, MRPS26, SLC38A7, CCR2, TRAF3IP3, NECAP2, FLOT2, IVD, HEXIM2, SLC35F6, ERP29, SAP30L, FAM78A, TMEM234, MAP3K11, PGPEP1, TRADD, LRRC61, DPH7, MRPS11, PXN, APOBR, RPP25L, DNAJC30, PLCB3, CTBP1, MRPL16, ZFP69, BOLA1, GIMAP6, ZNF71, IRF5, TCEAL8, SSH3, DEF6, ERAL1, ELOF1, SOWAHD, HS1BP3, LMO2, MRPS18A, SNX11, ZNHIT1, UBASH3A, ZNF778, CCDC28B, ZNF629, ZNF48, FUT7, EEF1AKMT4, UQCC3, DOLPP1, IFIT3, RFC2, RGS3, SGSH, PLA2G15, MSRB1, SAC3D1, LYL1, SMIM29, TSSC4, STK16, YWHAH, TRAP1, FUOM
Column: Table_6.xlsx-turquoise-Unnamed_1
Caption: Click here for additional data file

Genes (477): MROH1, BORCS6, FLOT2, PPP1R3D, MKKS, COA3, KLHDC7B, PAQR4, TSHZ3, APEX2, NCKAP5L, THAP11, PCBP1, PUS1, TMEM60, OGFR, ANP32A, ZBTB7B, CPSF7, QNG1, ING1, ZNF837, ANTKMT, AARS1, PHB2, RNF25, SLC61A1, METTL13, TYK2, TMEM141, GIMAP4, PGPEP1, SIRT6, NLRC4, TRIM8, TMEM11, CCDC51, DCAF7, ZSCAN5A, UTP3, NIBAN2, TBC1D2, PITPNM1, NIT1, LRRC25, IMP3, ZNF425, UTP14A, ZSCAN21, NICOL1, IFIT3, ZNF71, EEPD1, ARMC7, MINDY1, TMEM69, B3GNT8, CXCR2, CBR1, IFI35, TMEM102, TRAP1, YIPF3, ATRIP, SLC27A4, SLC66A1, UQCC3, COQ5, PIGM, TELO2, ZNF778, MTHFSD, DLGAP4, ZNF449, ATG16L2, ARL2, ZNF524, PCGF1, TIRAP, LPAR6, UBL4A, APOBR, HDHD3, H1-4, RIPK3, RNF8, TAOK2, PPARA, GEMIN6, FBXW5, PPP1R26, PDLIM2, RUVBL2, NUCB1, SMIM29, F2RL2, SHMT2, TMEM203, CIAO3, GNB1L, NDUFAF1, STAT2, CEBPA, MRPL15, HHEX, SLC38A7, PIGBOS1, ORAI3, ZNHIT2, TRMT10B, PRMT2IP, CC2D2A, FERMT3, NLRX1, ZNF366, MBOAT7, MRPS26, ARHGEF2, TMEM186, WDR81, TTLL12, TIMM29, TIGD5, ZNF16, RBM15B, XKR8, RASSF7, TAPBPL, NME6, DOK2, ZNF581, PRKCD, TMEM150B, RP9, LAIR1, CISD3, ABI3, GID4, RNF181, MRPL16, MRTFA, DCTPP1, RGS19, PTPN6, KCNE3, SIGLEC16, STK16, MALSU1, CCR2, UNC13D, YWHAH, TRIM27, DBP, GPANK1, ZNF333, RRAGA, PHC2, PHAX, LSM2, DAPK3, SWSAP1, MON1A, BATF2, MRPS18A, RPUSD1, SURF6, MIEF1, RPS6KA4, PPP1R18, NAIF1, CCDC28B, ZNF174, RNF26, PXN, SLC35F6, GPR68, XRCC1, VIPAS39, KRI1, SIGLEC9, COG8, RAB33A, SLC29A3, CRTC1, SAC3D1, MAEA, EEF2KMT, TIMM22, SDHAF1, HPS6, SHISA5, KIAA2013, ELOF1, LRFN1, RITA1, TRAF3IP3, HS1BP3, UBIAD1, PFDN6, B3GALT4, COA4, NAGLU, ABHD11, MRPS12, TMEM101, ZMYND19, SPRYD3, ACAD9, ZBTB45, CPSF1, LMAN2L, RPL26L1, CEP89, RPP25, HMOX2, COASY, CINP, CBFA2T3, RFC2, DEF6, PHETA1, EIF4ENIF1, TFAP4, ZC3H7B, IVD, CYREN, GHRL, ARHGAP30, MEA1, ZNF629, DPF2, IFFO1, AP5B1, CD180, NFE2, MAP3K11, BBC3, MCM3, BYSL, MRPL36, MSRB1, SGSH, TMEM250, CDPF1, TRAFD1, FHIP1B, ZNF319, LMO4, AGPAT1, C1orf216, USP19, TCEAL8, C19orf47, NECAP2, DHRS7B, TSSC4, FBXW9, ZNF34, SMG8, STX10, HGH1, IKBKB, C11orf68, CTDSP1, CXXC5, TACO1, EEF1AKMT4, ARHGAP9, NDUFV3, METTL3, DUSP7, NAA40, SAP30L, SNAPC2, TMEM115, GIMAP6, CTU1, TMEM106A, TMEM234, MRPL20, UBASH3A, KCNK6, ARHGAP27, NFIA, MED8, LYL1, REPIN1, MXD3, IRF5, EFNB1, ALDH1B1, RRP36, TMEM187, FUT7, TMEM216, PTGDR2, RHBDF2, CPNE1, MRPS23, CLK2, TMEM223, CYBC1, RTCB, DOLPP1, CDK5RAP3, ASPHD2, PYM1, DPAGT1, INAFM2, GMIP, PUS3, TRADD, MTLN, NAA38, SH3BP2, LSM10, TWF2, CIMAP1B, C11orf24, KEAP1, PEX11B, DAXX, JAGN1, NCBP2AS2, TP53, PANK4, TIPE2, DPM2, LGALS9, ASCL2, GIMAP1, EIF6, FLAD1, AGAP3, NAGS, ANKRD13D, ARHGAP1, MRPL40, TONSL, NUP62, TTLL11, SLC25A35, CYTH4, ZNF48, STT3A, NDUFA8, CALHM2, ERP29, YIF1B, DNAJC14, SHFL, TFEB, WDR18, BOLA1, HOMEZ, CHST14, RPP25L, CHRNB1, SOWAHD, RRS1, ISCA2, RPS6KA1, TMT1A, ALKBH4, DMAC2, NRROS, INTS5, DCP1B, ING4, POLR2H, SAYSD1, ARF3, ZFP69, ZNF384, NHLRC1, PAGR1, CCDC126, PLA2G15, MRPS34, CTDP1, ZNF775, MRPS18B, KCTD21, FRS3, PLEKHF1, TXNIP, FBXL15, TRAPPC12, MED22, SLC39A3, ZNF408, SH2D3C, CPT2, PHETA2, MYL5, PSMD4, C19orf25, PPP4C, ZNF213, PLEKHO1, RPUSD3, SNAI3, SNX11, UBOX5, MRPL17, SLC27A3, THAP8, DGLUCY, RGS3, ZBTB22, ELOVL1, STING1, STK36, MRPS11, ZNHIT1, S1PR4, SCAND1, ERAL1, TMEM150A, FAM78A, PLCB3, GPKOW, CTBP1, YIPF2, MYCL, DOK1, PRUNE1, RUNDC1, ARMC6, DNAJC30, MRPL58, TNFRSF1A, GSPT2, SSH3, TCIRG1, ZW10, ZNF787, HEXIM2, NCDN, SUV39H1, NUDT22, IRF2, CX3CR1, TOR1A, TRIM21, ACTL10, SEPHS2, MRTO4, POLR2I, POP7, SLC35C1, ACOX3, LRRC61, HIRA, LRRC45, CPTP, LMO2, DPH7, SGF29, ARL16, PRICKLE3, FANCE, MAP1S, DOLK, FUOM, GMPPA, DDX28, LASP1, RPUSD2, SDF2L1, HDDC3, BRAT1, NCKIPSD, MRPS17, BLOC1S4, FARSA, MPLKIP
Column: Table_6.xlsx-turquoise-Unnamed_2
Caption: Click here for additional data file

Genes (225): PCED1B, ITPKB, SATB1, TCF7, RNF144A, NBEA, AAK1, PPRC1, FOXO1, KLHL32, MTA3, URB2, TMEM25, AKAP1, ARHGEF4, RAB30, SFXN2, TSPAN13, MAST4, AMN, SLC60A1, MTERF4, LRATD2, XKR6, PDE3B, POLR3E, ADAM19, ZNF573, ZNF708, ABLIM1, ETS1, CAMK4, TAF4B, LZTS3, ARHGEF18, FCRL1, SERINC5, PDE7A, ZFYVE27, SOCS7, MGAT5, NOL12, JADE1, TMEM156, BANK1, RNF157, KHDC4, TNRC6B, PATJ, PITPNM2, SCN3A, ZNF563, CA6, SEC14L2, EPHA1, IGF1R, QTRT1, LEF1, ZNF253, RETREG1, SPEG, CIRBP, KCNH8, NT5E, ZNF287, SESN1, SLC7A6, NR2C2, GMEB2, BNIP3, ZNF239, ZSCAN18, EBF1, NKD1, TMA7B, CCR6, TMIGD2, DDX39B, P2RX5, SPTBN1, NELL2, DDX17, MZF1, BCL7A, TASP1, MEGF6, CDK20, ZNF773, CCNL2, ZNF33B, SDK2, NPIPB5, GTPBP3, RBM5, HIVEP2, SDR39U1, DNMT3A, ZNF141, PHF1, GNG7, PMEPA1, CNKSR2, COBLL1, PRKAR1B, RASGRF2, SCML4, CELF1, DCAF1, MAML2, RBM19, LTO1, MRTFB, IL7R, TRABD2A, TYSND1, ZNF496, COL19A1, IRS1, AIRIM, REG4, IGSF9B, RGL4, GPRASP1, PTPRK, DIDO1, CCDC7, ATM, CENPV, UTP20, PRR29, RBM4B, GPR22, MXRA8, RTL10, SNX22, NPIPB4, ZNF549, FOXO3B, GPA33, CBY1, EPB41, RHOH, NFKB2, ZNF827, DBNDD1, ZNF609, PARD6B, DNHD1, PLEKHG4, PIGL, SETD4, FBXO48, CHD7, TNK1, KCNG1, GIPC3, SHPRH, PODXL2, LRRN3, NOG, CCR7, ZNF485, AXIN2, SNED1, GCSAM, FAM222B, TRAF3IP2, METAP1D, ZNF324, SCLY, C12orf42, MARF1, CD248, TMEM272, GAL3ST4, ADAMTS17, PIK3IP1, POLR2J3, ZNF280B, RBM14, TUT1, CACHD1, PDE9A, ATG9B, RCAN3, AZIN2, UNKL, PHGDH, GCNT4, PCSK4, SH2D3A, KIF21B, TNRC6C, RHPN1, NPAS2, ITPR1, SLC16A10, ZSWIM3, FAM117B, MAN1C1, AMIGO1, KLHDC1, PRPF3, IKZF2, PLAG1, HEMK2, HIP1R, KMT2A, LMO7, N4BP3, TTC24, TREML2, CR2, GRAP2, SYNGAP1, DISP1, MBOAT4, EDAR, BACH2, ROBO1, SFRP5, KLHL14, USP11, CUBN, NUP160
Column: Table_6.xlsx-yellow-Unnamed_1
Caption: Click here for additional data file

Genes (224): KCNG1, CACHD1, PHGDH, NBEA, DIDO1, GCNT4, FCRL1, BNIP3, ZNF563, UNKL, ARHGEF18, PIK3IP1, C12orf42, ZNF253, QTRT1, ZNF141, UTP20, SCN3A, ADAM19, ZNF549, ZNF485, SYNGAP1, TREML2, SESN1, IKZF2, ITPKB, TYSND1, SLC7A6, SLC16A10, METAP1D, CDK20, SNED1, MTERF4, MZF1, FBXO48, RHPN1, NELL2, JADE1, RNF144A, RGL4, TRABD2A, MAST4, EPHA1, NFKB2, NUP160, SFRP5, COL19A1, HIP1R, LRRN3, POLR2J3, DCAF1, URB2, ITPR1, MTA3, IRS1, SDR39U1, KHDC4, PIGL, TCF7, CUBN, BANK1, PARD6B, KMT2A, MAML2, FOXO3B, TUT1, PMEPA1, GMEB2, NPIPB5, ZNF708, PCSK4, MRTFB, PITPNM2, CENPV, PLAG1, CD248, PODXL2, TRAF3IP2, LEF1, CCR6, PRPF3, ZFYVE27, PDE9A, ZNF573, IL7R, KLHL32, NKD1, TMIGD2, PTPRK, FAM222B, PCED1B, TTC24, RBM5, REG4, IGF1R, RETREG1, HIVEP2, ATM, SPEG, ROBO1, PDE7A, CCNL2, MARF1, TNRC6B, NPIPB4, CIRBP, TAF4B, CELF1, SCLY, TSPAN13, PPRC1, ATG9B, GPRASP1, CA6, SH2D3A, MXRA8, GRAP2, MEGF6, SCML4, XKR6, MBOAT4, NR2C2, NOL12, SOCS7, KIF21B, PDE3B, GPR22, SHPRH, CHD7, ADAMTS17, GPA33, KLHDC1, ZSCAN18, ZNF496, ZNF827, RBM19, PRKAR1B, PHF1, ETS1, DISP1, FAM117B, ZNF287, AMIGO1, ABLIM1, ARHGEF4, MAN1C1, EBF1, NPAS2, TNK1, ZNF239, IGSF9B, PATJ, GCSAM, NOG, DDX39B, SPTBN1, PLEKHG4, CBY1, ZSWIM3, GNG7, DNMT3A, RNF157, N4BP3, RHOH, COBLL1, TMEM25, LTO1, USP11, AXIN2, RTL10, FOXO1, EPB41, DNHD1, MGAT5, SNX22, LZTS3, ZNF324, GAL3ST4, SEC14L2, P2RX5, TASP1, SERINC5, NT5E, LMO7, CNKSR2, SDK2, ZNF609, CCDC7, RAB30, AKAP1, RBM14, EDAR, CR2, GTPBP3, BACH2, RBM4B, POLR3E, HEMK2, DBNDD1, CCR7, SFXN2, AMN, GIPC3, TMEM272, SLC60A1, TNRC6C, AZIN2, TMEM156, SETD4, LRATD2, KLHL14, CAMK4, AAK1, PRR29, AIRIM, RCAN3, DDX17, ZNF33B, BCL7A, KCNH8, SATB1, RASGRF2, ZNF280B, ZNF773
Column: Table_6.xlsx-yellow-Unnamed_2
Caption: Click here for additional data file

Genes (50): SOCS1, EIF4A3, NR4A1, HNRNPL, CYCS, HIF1A, OGT, TNF, DDX24, RPLP0, POLR1C, SF1, IL10, ATF3, VEGFA, CCNT1, EP300, PIK3R1, BRWD3, SIRT1, TNFAIP3, RLIM, EZR, UBXN7, CXCR4, BCL6, RANBP2, ANAPC1, CTNNB1, MATR3, HSP90AB1, KLHL11, NFKB1, CDKN1A, IL6, PIK3CA, GOLGB1, IL1B, TFRC, HSPA9, LDLR, UBB, SOCS3, AP4B1, ATF4, RBMX, ICAM1, DDX3X, H2AX, CDK1
Column: Table_9.xlsx-blue-Unnamed_1
Caption: Click here for additional data file

Genes (50): TGOLN2, PSMA3, DECR1, RBX1, CTSS, B2M, RAN, REEP5, PRDX3, VPS29, PSMA6, SNRPE, UQCRQ, CCT8, PSMB2, RHOA, SPCS1, TXN, CETN2, SEC61G, PTGES3, RAB11A, GDI2, RAB10, VAMP3, LAMP2, CANX, VAMP7, PTEN, NDUFAB1, CASP1, MCTS1, COMMD8, NDUFC2, SNRPD1, TNFSF13B, PSMD14, MRPL13, PSMC2, ACTR2, SUMO1, TXNL1, ARPC3, IDH1, CHMP5, UBE2L3, MMADHC, UBE2D1, ATP5F1C, PSMA4
Column: Table_9.xlsx-brown-Unnamed_1
Caption: Click here for additional data file

Genes (10): BLK, CD22, TCF3, SPIB, IGLL5, CD79B, CD19, CD79A, PNOC, POU2AF1
Column: Table_9.xlsx-grey60-Unnamed_1
Caption: Click here for additional data file

Genes (10): HSPA5, GLUL, IRAK3, TUBA1B, TRIB1, PLEK, AHR, VIM, ARF4, ACSL1
Column: Table_9.xlsx-lightgreen-Unnamed_1
Caption: Click here for additional data file

Genes (10): KLRD1, TBX21, PRF1, NCAM1, GZMA, ERBB2, GZMB, NKG7, B3GAT1, ADRB2
Column: Table_9.xlsx-lightyellow-Unnamed_1
Caption: Click here for additional data file

Genes (10): MYO3B, ATL1, OASL, PPP2R2B, CD8A, CCL5, KIF19, CDKN2A, KIF2C, MYO6
Column: Table_9.xlsx-midnightblue-Unnamed_1
Caption: Click here for additional data file

Genes (50): TPT1, EEF1A1, NPM1, NOP58, RRM1, MRPL32, RPGR, EIF4B, RPA3, CSNK1G3, HNRNPDL, SF3B1, BCL10, HINT1, LDHA, RPS6, NUCLEOLIN, HSP90AA1, MAD2L1, TAF9B, RPS20, DDX5, RPL9, RPL7, EEF1B2, RPL21, BTAF1, ISCU, HSPD1, EIF4A2, RPL5, HNRNPA1, POLR2K, CD59, MAGOH, RPS27A, RPS25, RPS12, CCDC14, PPP2CA, RPL26, RPS3A, CEP290, PTPRC, EZH2, RPL24, SOS1, IFNG, HSPE1, CALM1
Column: Table_9.xlsx-pink-Unnamed_1
Caption: Click here for additional data file

Genes (50): HSP90B1, STX12, TRIP12, TIMM10B, CMTM6, RAB5A, CYB5R4, AGPS, LAMTOR3, VBP1, SERINC1, TXNRD1, TMED7, DUSP3, CLTC, RAB1A, VPS26A, C9orf72, NRAS, MAGT1, LYPLA1, SNRPG, MAP3K1, BLZF1, WASHC4, GMFB, DNAJC10, EFR3A, MAPK1, HNRNPH2, ATP6V1D, OLA1, SH3GLB1, RHEB, GNG2, CUL5, CUL2, ADAM10, SNX2, CREB1, SH3BGRL, PJA2, SEL1L, DICER1, DPM1, GFM1, TXNDC16, GET1, SPTLC1, CAPZA2
Column: Table_9.xlsx-purple-Unnamed_1
Caption: Click here for additional data file

Genes (50): HGH1, MRTO4, GID4, MRPL15, ING1, CEBPA, PSMD4, RFC2, PRKCD, PPP1R18, DOLK, MKKS, PHC2, ARHGAP1, TMEM101, UTP14A, ERAL1, DDX28, IKBKB, PTPN6, PXN, RPS6KA1, IMP3, S1PR4, MRPS18B, COASY, POLR2I, FERMT3, TFEB, PFDN6, LSM2, RNF8, KEAP1, TNFRSF1A, POLR2H, BYSL, PPARA, PCBP1, RPL26L1, ZNHIT2, MRPL40, MRPL58, MCM3, TP53, MROH1, RUVBL2, ARHGAP30, WDR18, SHMT2, SLC35C1
Column: Table_9.xlsx-turquoise-Unnamed_1
Caption: Click here for additional data file

Genes (53): NCOR2, ZNF263, MTA2, ZMIZ2, ZNF446, AKNA, AFF1, ATF6B, ZNF444, HSF1, POU6F1, ZNF274, MTA1, SSRP1, ZNF282, PPARD, FOXP4, CIC, SMAD3, ZNF335, ZNF133, RFX1, ZSCAN25, E4F1, SLC2A4RG, SNAPC4, ZNF410, RXRB, GATA3, USF2, ZNF707, PRDM11, MNT, WIZ, PURA, GATAD2B, ZSCAN2, TSC22D4, ZNF414, NR2F6, THAP7, CAMTA2, FIZ1, ZNF579, ZNF276, GLI4, ZNF692, ZBTB46, ZNF580, CARHSP1, ZNF76, ZNF79, MAZ
Column: Table_7.xlsx-black-Unnamed_1; Table_7.xlsx-black-Unnamed_2
Caption: Click here for additional data file

Genes (183): ZNF14, HES1, RELB, SNAI1, ZNF219, E2F1, ARID5A, CLOCK, ZFX, ZNF749, FOSL2, MAFB, IKZF5, HIF1A, ZBTB43, ZNF417, ZNF700, ZNF689, ZBTB2, KLF6, NFKB1, BCL11B, TOX, RORA, DMTF1, SMAD7, ZNF587B, TSC22D2, FOSB, ZNF235, BCLAF1, KLF12, YBX3, EGR2, ZNF469, NSD2, ZNF529, GZF1, ZBED4, ZNF134, FOXJ3, ZNF592, ZNF44, ZNF250, THAP2, ETS2, ZNF668, BBX, ZNF891, ZNF805, TSC22D3, KLF10, TCF7L2, HES4, KLF3, MAFG, ZNF622, HIC2, ATF3, ZXDA, KLF2, ZNF736, NR4A3, ARID5B, ZNF791, BHLHE40, ZNF165, TFCP2L1, FOXJ1, NKX3-1, ERF, THAP9, ZBTB5, ZNF484, TGIF1, LITAF, ZNF26, ZNF222, NR1H2, ID3, MYBL2, ZNF664, ZNF326, ZNF570, CSRNP1, OSR2, FOSL1, ZBTB20, ZNF682, ZNF296, EGR3, AHCTF1, REL, ADNP2, ZNF23, NR4A1, RUNX2, ZBTB21, ELF2, ZBTB35, JUND, ZNF267, ZNF394, SFPQ, ZBTB44, KLF8, ZKSCAN2, PRDM2, TFB1M, IRF1, KLF5, NFYA, RLF, PRDM1, XBP1, ELF1, HIVEP1, POU3F1, ZNF800, ZSCAN16, ZNF614, BCL6, MEF2D, ZBTB37, ZSCAN31, RFX7, NFATC3, MXD1, ZNF124, SP140, ZNF667, ZNF565, CASZ1, ZBTB1, BMAL1, ZNF547, ZNF256, FOXO4, HIC1, ZNF280C, JUNB, ZNF597, DDIT3, IRF4, ETV3, KLF7, ZFP36L2, ZNF473, SRF, FOXO3, EGR4, ZNF121, ZNF432, ZNF350, SP3, TFDP2, MXI1, HSF5, ZNF317, ELK4, MAFF, MAFK, ZNF395, ZNF460, ZNF10, HBP1, ZFP30, ZEB2, ZNF644, KLF9, ZNF571, NFE2L2, ZNF831, ZNF548, NR1D2, ZKSCAN8, NR4A2, ZNF77, JARID2, ZBTB10, ATF4, ZNF136, ZNF184
Column: Table_7.xlsx-blue-Unnamed_1; Table_7.xlsx-blue-Unnamed_2
Caption: Click here for additional data file

Genes (33): ZNF354A, E2F2, E2F7, PLSCR1, ZNF585B, HMGB2, ZNF438, MAF, SMAD1, PBX3, L3MBTL4, SP100, ZNF490, MIS18BP1, NFE2L3, TADA2B, ZSCAN12, PPARG, ELK3, MEOX1, ZFP64, MBD2, ZNF35, PARP12, SMARCE1, TTF1, CREBL2, JAZF1, TFEC, ZNF669, JUN, ZNF595, STAT1
Column: Table_7.xlsx-brown-Unnamed_1; Table_7.xlsx-brown-Unnamed_2
Caption: Click here for additional data file

Genes (12): MAX, PATZ1, ZNF500, RARG, ZNF783, ZNF418, ZNF142, ZNF337, ZBTB4, ZNF74, POU5F2, NFRKB
Column: Table_7.xlsx-darkred-Unnamed_1; Table_7.xlsx-darkred-Unnamed_2
Caption: Click here for additional data file

Genes (71): ZNF382, ZNF420, ZNF786, ZNF530, ZNF613, ZNF28, ZNF501, ZNF347, ZNF620, ZNF829, ZNF30, ZNF526, ZNF823, ZNF816, ZIK1, ZNF665, ZNF557, ZBTB42, ZNF415, ZKSCAN4, ZNF623, ZNF691, ZNF354B, ZNF546, ZNF880, ZNF2, ZNF260, FOXJ2, ZNF554, ZNF470, ZNF550, ZNF766, TADA2A, ZNF175, ZNF763, ZNF671, ZNF226, ZKSCAN3, PKNOX1, ZNF543, ZNF737, ZNF568, ZNF835, ZNF45, ZNF391, HINFP, ZNF416, ZNF561, ZNF181, MYC, ZNF343, ZNF445, RFX2, ZNF234, ZNF430, ZNF583, IKZF1, ZNF211, ZNF780B, HOXB2, ZNF616, ZNF740, THAP3, ZNF764, ZNF230, ZNF135, ZNF696, BHLHE41, ZNF615, ZNF721, ZNF75A
Column: Table_7.xlsx-greenyellow-Unnamed_1; Table_7.xlsx-greenyellow-Unnamed_2
Caption: Click here for additional data file

Genes (12): ZNF318, E2F5, ZNF93, TCF3, NFATC1, TCF4, SPIB, SETBP1, AFF3, PAX5, ZNF860, TULP3
Column: Table_7.xlsx-grey60-Unnamed_1; Table_7.xlsx-grey60-Unnamed_2
Caption: Click here for additional data file

Genes (14): AHR, NFIL3, RCOR1, MYB, ZFY, YBX1, HOXA5, PLEK, PURB, ID1, E2F8, TFDP1, ID2, IRF8
Column: Table_7.xlsx-lightgreen-Unnamed_1; Table_7.xlsx-lightgreen-Unnamed_2
Caption: Click here for additional data file

Genes (5): HOPX, TBX21, NFATC2, LYAR, EBF4
Column: Table_7.xlsx-lightyellow-Unnamed_1; Table_7.xlsx-lightyellow-Unnamed_2
Caption: Click here for additional data file

Genes (10): GFI1, ZNF683, ZBTB38, IRF9, ZNF821, DNAJC1, MYRF, MEIS1, MSC, FOXM1
Column: Table_7.xlsx-midnightblue-Unnamed_1; Table_7.xlsx-midnightblue-Unnamed_2
Caption: Click here for additional data file

Genes (34): ZNF300, ZNF654, SOX6, HMGB3, ZNF92, SP140L, DNAJC2, LRRFIP2, NR2C1, ZNF280D, CREBRF, PIAS2, TSC22D1, ZNF639, MYBL1, NFXL1, GRHL1, ARID4B, ETV7, THAP12, ZFP1, KLF11, PMS1, GCFC2, SUB1, CEBPZ, STAT4, MIER1, GPBP1, HDX, CREM, ZNF268, MYEF2, TFAM
Column: Table_7.xlsx-pink-Unnamed_1; Table_7.xlsx-pink-Unnamed_2
Caption: Click here for additional data file

Genes (18): CREB1, BLZF1, ZNF24, ZNF25, E2F3, DACH1, ZNF18, FOXN2, ZFP91, ZNF846, ZBTB26, ZNF100, MEF2A, ATF7, L3MBTL3, ZNF487, BACH1, MYSM1
Column: Table_7.xlsx-purple-Unnamed_1; Table_7.xlsx-purple-Unnamed_2
Caption: Click here for additional data file

Genes (95): ZNF699, SP4, ZNF510, THAP6, ZNF566, ZNF507, ZNF670, ZNF442, ZNF398, ZNF138, ZNF275, MGA, ZNF621, ZNF649, ZBTB41, SMAD5, ZFP90, ZNF224, CARF, ZNF292, ZNF440, CEBPB, ZNF681, ZNF540, ZNF483, ADNP, NKRF, ZEB1, ZNF626, ZNF841, ZNF528, ZNF302, AEBP2, ESR1, ZBTB11, ZNF81, ARID2, ZNF354C, WDHD1, ZNF780A, ZNF776, HSF2, ZNF182, ZNF461, ZNF525, CREBZF, ZNF229, ZNF519, ZNFX1, ZNF569, ZNF107, ZNF585A, ZNF493, ZNF439, ZFP37, ZNF441, NFIX, ZNF586, ZNF567, ZNF37A, THAP5, ZNF3, ZNF675, ZNF711, ZNF91, ZNF765, ZNF69, ZNF678, ZNF397, E2F6, PRDM10, ZNF66, ZNF433, ZNF502, ZBED5, ZNF532, HMG20A, ZNF518A, MIER3, ZNF713, SMAD4, ZNF426, ZNF33A, ZNF486, ZNF322, ZNF83, ZNF443, ZXDB, ZNF254, ZNF200, ZNF701, PLAGL2, ZNF888, ZNF140, ZNF367
Column: Table_7.xlsx-red-Unnamed_1; Table_7.xlsx-red-Unnamed_2
Caption: Click here for additional data file

Genes (6): ZNF227, NRL, CENPA, ZBTB32, BHLHA15, ZNF587
Column: Table_7.xlsx-royalblue-Unnamed_1; Table_7.xlsx-royalblue-Unnamed_2
Caption: Click here for additional data file

Genes (129): THAP11, PPARA, ZNF232, ZNF747, ZNF575, ZNF189, SNAI3, ZBTB49, ZNF48, ZNF202, ZNF319, GTF2IRD2, ZBED1, ZBTB3, ZNF775, ZNF429, ZNF653, ZNF71, REPIN1, ZNF404, ZNF837, MBD3, ZNF772, TP53, IKZF4, NFIA, ZNF449, HSF4, ZNF562, HHEX, ZSCAN22, ZNF324B, STAT5A, VENTX, ZNF32, ZNF384, ZSCAN29, ZNF641, DBP, ZSCAN9, ZNF524, PBX2, ZNF34, ZNF333, TEF, ZNF316, ZNF790, BATF, ZBTB7B, ZSCAN5A, ZBTB45, FOXP3, MXD3, ARID3A, TCFL5, ZNF212, IRF5, HIVEP3, ZNF174, ZKSCAN1, ZNF710, STAT2, ZFPM1, ZNF777, ZFP36L1, ZNF581, TFEB, ZNF320, ASCL2, NR1D1, ZNF778, ZNF555, CENPX, ZNF217, ZNF16, NR1H3, PIAS4, ZNF425, ZFP69, HLX, ZNF251, TSHZ3, ZNF852, BATF2, ZNF213, ZNF787, CEBPA, ZNF799, ZNF559, RFXANK, OLIG1, ZNF718, ZNF341, ZNF366, ZSCAN32, ZNF408, RBCK1, ZNF283, IRF7, ZNF785, ZNF771, CDIP1, ELF4, ZNF768, ATOH8, LYL1, ZKSCAN7, ESRRA, TFAP4, ZNF143, ZFAT, STAT6, KHSRP, EGR1, ZSCAN21, NFE2, ZNF629, MLXIP, ZNF544, THAP8, ZNF600, ZBTB22, ZNF646, RORC, ZNF514, MYCL, IRF2, ZNF101, ZNF480
Column: Table_7.xlsx-turquoise-Unnamed_1
Caption: Click here for additional data file

Genes (131): ZNF32, HOMEZ, ZSCAN29, ZNF778, ZNF429, ZSCAN5A, MLXIP, HHEX, ZBTB22, ZNF117, TP53, ZNF555, BATF2, BATF, VENTX, HSF4, ZNF202, ZNF581, ZNF785, ZNF790, ZNF16, ZNF283, IKZF4, NR1H3, STAT2, MXD3, MBD3, HLX, CDIP1, TFAP4, PIAS4, ZFPM1, ZNF480, ZNF425, ZNF772, ZNF189, PPARA, ZNF320, ESRRA, OLIG1, ZSCAN21, ZNF514, ZNF775, ZNF384, ZNF600, ZBED1, ZSCAN32, SNAI3, ZNF319, ZNF629, ZNF217, ZKSCAN1, ZNF710, ZFAT, ATOH8, ZBTB7B, ZSCAN22, LYL1, ZNF799, ZFP69, ZNF559, RFXANK, HIVEP3, FOXP3, ZNF837, ZNF324B, ZNF646, NR1D1, ZNF341, MYCL, IRF5, TEF, NFE2, ZNF449, THAP8, ZNF524, ZBTB3, RORC, ZNF408, ZSCAN9, GTF2IRD2, ZNF768, ZNF404, ZNF174, ZNF48, ZFP36L1, STAT5A, ZNF101, ZNF333, KHSRP, TCFL5, ZNF213, CENPX, CEBPA, ZKSCAN7, ZNF575, TSHZ3, REPIN1, DBP, ZNF777, ZNF544, ZNF852, ZNF34, IRF7, ZNF641, ELF4, ARID3A, TFEB, ZNF771, IRF2, ASCL2, ZNF143, ZNF747, EGR1, ZNF71, RBCK1, THAP11, ZNF366, ZNF212, ZNF653, ZNF316, ZNF251, ZNF232, ZNF787, ZBTB45, ZNF718, STAT6, NFIA, ZNF562, PBX2, ZBTB49
Column: Table_7.xlsx-turquoise-Unnamed_2
Caption: Click here for additional data file

Genes (106): ESR2, ZNF287, ZNF169, ZNF627, PRDM15, ZNF253, MZF1, NFKB2, L3MBTL1, TP73, ZNF573, ZNF608, GMEB2, BACH2, ZFP41, ZNF563, ZHX3, KLF16, ZNF596, ZNF746, ZNF827, ZNF132, ZNF506, ZNF19, ZNF304, ZNF584, ZNF549, THRA, ZNF879, ZFP82, ZNF551, ZNF80, SOX12, FOXO1, ZNF17, ZNF813, LEF1, ZNF552, ZNF793, ZNF284, HMGA1, ZNF431, ZNF141, FOXP1, NR3C2, ZFTA, IKZF2, ZNF248, ZNF708, ZNF609, ETS1, ZSCAN18, ZFP28, SREBF1, PRDM8, ZNF264, ZNF485, ZNF496, ZNF782, ZNF8, ZNF773, ZNF285, ZNF512B, BCL11A, ZNF236, TGIF2, ZNF594, ZNF680, MTA3, ZNF280B, PLAG1, ZSCAN30, ZNF607, ZNF574, ZFP62, ZNF599, ZNF286A, GLIS3, ZFP14, NR2C2, SATB1, EBF1, ZNF155, ZNF33B, RFX3, ZNF239, HIVEP2, GABPB2, ZNF324, SOX8, ZBTB25, ZNF606, TCF7, ZHX2, PBX4, ZNF677, ZNF154, NPAS2, NFX1, ZNF814, CSRNP2, ZBTB40, USF1, ZNF419, TRERF1, ZNF345
Column: Table_7.xlsx-yellow-Unnamed_1; Table_7.xlsx-yellow-Unnamed_2
Caption: Click here for additional data file

Genes (28): PLXNA1, PPP1R14A, HLA-DOB, GGA2, CLCN4, CNR2, E2F5, SLC22A5, IFNLR1, ABCB4, NFATC1, RPL18A, LARGE2, ALDH5A1, ALDH7A1, HS3ST1, SLC9A7, CD40, IMMP2L, AGAP9, SGPP2, LAMA5, WNT16, BCL2L2, MSI2, PLPP5, ZCCHC7, RUBCN
Column: Table_5.xlsx-grey60-Unnamed_19
Caption: Click here for additional data file

Genes (15): PFAS, MAX, NUP210, CLN3, CD7, LIMD1, PIK3CD, MTOR, GPSM1, GPAT2, SLC27A5, B4GALNT3, CAD, CNTNAP2, XRCC3
Column: Table_5.xlsx-darkred-Unnamed_19
Caption: Click here for additional data file

Paper: PMC8714803 (part 2 of 3)
